Gene lists read by software from the paper's tables and supplementary files (Rummagene). Names were converted to human gene symbols, whatever the organism studied; row order is not kept.

Genes (93): SPRY2 FAM110B APC ENC1 SPSB1 PDCD4 CDC42EP3 GORAB KITLG DLX2 EPHA2 PHLDB2 MET GEM SPTBN1 GIT1 EFNB1 CEBPB PLCG1 MICAL1 ERRFI1 ACVR1 CCDC85B TOB1 BMF BCOR HMOX1 MAFG TPM3 FRMD6 IVNS1ABP DCN MAF SLC12A2 MEF2C PTGFR FOXP1 KAT6B TCF4 OGT CXCL12 CDKN1C FOXO1 SPRED1 FBN1 RGS3 IRS1 ACACA LMTK2 TCF12 CBLB PLPP3 PPP1R10 SRSF2 PPIF SCAF11 ZEB1 STAT3 ERN1 AKAP8L GADD45A MVK GAS1 CDR2L TGM2 UBTF HEY1 IL4R MARCKS EEIG1 STIM2 SLC25A4 AMIGO2 DDR2 UBN1 RUNX1 THOC2 CDKN1A TERT HAS2 CNOT6L TGFBR2 TP53BP1 LRP8 NNMT AKAP9 MMP2 RHBDF2 BCAR1 DEPP1 CIRSR PIK3R1 CCDC9
Column: 13073_2022_1036_MOESM10_ESM.xlsx-Muscle_DECA-Gene

Genes (36): FBN1 TCF4 GIT1 MET ERRFI1 EFNB1 STAT3 GADD45A CCDC85B RHBDF2 STIM2 SPRY2 CDKN1A PHLDB2 MAF THOC2 BCAR1 BMF TGFBR2 OGT SLC25A4 IRS1 PLCG1 HMOX1 CBLB SCAF11 TOB1 FAM110B SPTBN1 GAS1 TP53BP1 TCF12 PPIF PIK3R1 MAFG RUNX1
Column: 13073_2022_1036_MOESM10_ESM.xlsx-Muscle_DECA-Interactor_Names

Genes (873): EGR1 HIC1 KIF3C SLC9A1 TENT5B TSC22D3 PRKDC HDAC7 DNAJC6 SLC12A2 MAFF ARMC8 UBXN7 TLN1 TES PTPRO UHRF1 PDIA6 TRMT10C NR3C1 SULF1 ARHGAP22 B4GALT1 RNF11 STXBP3 ISLR NPAS2 KLF13 TXNIP ATF3 SEPTIN4 CTNND1 GCNT1 KIRREL1 PHC2 CDC42SE2 UBE4B TBX15 MEF2C STAMBPL1 ZEB2 TFPI KLHL40 BCL2L1 TANC2 GPSM2 GDNF ZMYND8 GADD45G ZNF385B CAVIN2 NFKBIA IL1R1 KAT6B CKAP2 PPP1R3C MYC LIMA1 TUT7 MYO10 FKBP5 AKR1C2 CNP KDR ERCC2 STK24 LATS2 PLTP RAP2B DNAJA4 MICAL1 JADE2 TRAF4 GIT1 SAP30BP CTSF CDR2 SYBU PRMT6 PLS3 PACSIN2 RAB30 COL18A1 AMD1 NOTCH3 HSPA8 DUSP4 VSTM2L STK17B NFE2L1 TXNRD1 TLE1 SNX17 ZNF668 TRIM38 HEATR1 FAM222B RBM38 BBS10 FN1 IER2 RERG AGFG1 BASP1 ZFYVE1 C1QTNF2 USP12 FGF11 RNF152 KIF24 LRIG1 PLIN2 TCP11L2 H3-3B BCAT1 SIK1 DDX5 ITPRIP OTUD3 JRK MRTFB PPTC7 RNF19B PDGFRB PPP1R27 TAF5L CDC25B KLF15 WIPI1 CHD9 MET PDIA4 VCL TFAP4 RASSF3 C1S TMBIM6 GLUL HOXA2 UBE2E1 CBX8 RABGAP1L INHBB PLAU SOCS1 CMTM5 VEZF1 RND3 TUBB6 GPC4 HIPK2 DLL1 A4GALT TCF4 CHSY1 NCAPG2 CILK1 MIOS APP MAP4K3 BMP4 NUAK1 FAXDC2 RPS28 KCNJ12 SREBF1 JUNB PLIN3 LMO4 POM121 SYNJ2 OLFML3 RHOBTB2 BCL7A MT1X COL5A1 PPFIA4 FBLN1 TMT1A RASSF9 RBPJ ERBB3 CPM MIDN DBN1 HOXA10 FOXO3 C1orf198 CCNG2 BTG2 HSD17B12 PTGR3 EIF4A1 LRP1 TBX2 IRS2 TMCC2 SLC25A4 PTBP3 SGCA MCU CDKN1C EFNB2 CYB5B EMILIN1 PDHA1 MYL2 APAF1 SEPTIN5 CDON ANKRD28 RAPGEF2 F13A1 ZFYVE27 SLC2A12 NABP1 TRIM23 NAV1 PLEKHA4 LBH FOXL1 CLDN5 ZC3H12C JUN ZBTB38 RPL7A NR4A1 LARP6 FDXR MBNL1 GLDC FOXC2 PHF12 ADAMTS2 STIM2 CEBPD HMGA2 MYOZ1 NRAP KCNB1 PLEKHF1 SMAD1 MB21D2 AFAP1 CD28 KDM3A HOXA5 OGT MAPK1IP1L HMGB2 UBE2E3 OR7A5 ITGA5 KLF6 JAK1 PSAT1 BCL6 HK2 MRAP2 MT2A ZBTB4 HAS2 TCF12 ABL2 RAPH1 CDC42EP2 SLC12A7 TENT5A MFHAS1 CFLAR PMP22 ABHD17B ADRB2 STING1 PLEKHA6 SOX4 NEXN PALMD CTDSP2 PHLDA1 RGL1 USP54 MAMDC2 ACVR1C SPEN RALA P4HA2 PCDH7 LRRC1 ARHGEF40 HERPUD1 EBF3 MIDEAS SPSB1 NR2F2 SKP2 KRTAP1-5 KLHL25 DUSP5 PARVA ANKRD50 SLC19A2 KMT2E ACLY ENDOD1 EHD2 ERRFI1 TNFAIP6 FGL2 FOXP1 CHD7 ELF1 RGCC AMOTL2 TPRN DUSP1 LASP1 PLEKHO1 FST LAMB3 LRIG3 SMURF2 A2M MMP14 PRDM4 WWTR1 KLF11 LOXL1 ETV3 PPP1R12B ETS2 SDHA KCNJ15 CHD2 TRIB2 RAMP1 NRP2 TP53INP1 NID2 HES1 BMP2 RAB21 PIK3R3 IFIT5 MCL1 EPS8 RHOB RAB15 BEST2 CDK5R1 USP53 HMGN2 RRAD COL14A1 GANAB ADIPOR2 FOXO1 RUNX1T1 CLSTN1 AMIGO2 IRF2 MXRA5 PKP1 PTPN21 RTL6 MAP2K4 ZFP36L2 BTG1 ELK3 LMCD1 ADGRE2 ILF3 CSNK1D RTKN AHCTF1 TPM3 LURAP1L KLF2 COL8A1 TEX2 SDC4 TLE3 SOX13 AKAP13 SOWAHC SINHCAF USF3 KCTD12 ARPP21 FRMD6 SPRY1 BRD3 SPECC1 MAOA LFNG ABCD1 HBP1 METTL23 ACSL1 CDC42EP4 RGMB LPAR1 SIX4 AKR1C3 PKN3 ALDH1B1 ACTN1 LRRC8A YBX3 PDE4DIP RPRD1B TRAK2 POLA2 JAGN1 PSG11 COL12A1 HSPB3 TIFA TRIM56 HMOX1 CHD3 LPAR4 IRS1 TSPYL4 TBC1D9B CBFB SESN1 UBOX5 EPHB3 JUND DUSP7 VMP1 CLEC2B FASTKD5 MAFG FBXO34 TAF7 GJA1 NMRK2 CYB561A3 FEM1B NFXL1 DYNC1LI2 FBXW7 NNMT OLFML2A MACO1 GBF1 DLC1 MSN ARF6 ACTN4 MAP3K5 PRKAG2 CDC42EP3 NUAK2 FOSB PFKFB2 FBXO42 MKNK2 PTK7 JAM3 NEDD9 MEX3B SEMA7A POU2F1 ELL2 PABPC1 CALM1 FHL3 CREB3L1 JMJD1C NAMPT ADAM9 DDIT4L HEY1 PDCD4 LZTS2 KLF4 AGPS HSPB7 FAM9C NANP ACVR1 IRF2BP2 NOG INKA2 OXSR1 ITGA7 PDXP XIRP1 TMEM86A SERTAD2 CHST11 NUPR1 HBEGF PLXND1 JAG1 IGFBP3 GOT1 SSH2 CEBPB CDC37L1 CSRP1 MYLK DESI2 VWA1 CABLES1 PDGFA BCOR PCDH9 TDG TUFT1 RETREG1 TBC1D2B SNAI2 RIMOC1 CASS4 HIVEP3 SHD ADAMTS4 TERF2IP TNFRSF19 ZFP36 ACADVL PROSER2 OTUD1 PSMD8 GRN COL1A1 BCL3 ANXA6 TLE4 EYA1 TOB2 VAMP2 THRA KCNJ2 SLC16A2 ITGA4 IGFN1 VGLL3 SLC25A32 ZC3H7B PACSIN1 CEP350 PPP1R10 ZFHX3 FBXL16 HOXA11 CCN2 FOS TGIF1 BDNF RHOBTB1 ARHGEF2 PPARGC1A PDLIM7 STC2 CSRP3 UBAP1 RNF122 PTPN1 ARK2N EFHD2 XK LIFR SNN ATP1B4 USP2 UBE2M CYBRD1 AKAP12 FBXO32 ENTPD7 HIF1A EAF1 TMSB4X THBS1 FEM1C RANBP3L CIC ARHGAP23 ESYT1 COL3A1 FNDC5 GNLY NKX3-2 WDFY2 IFIT2 CHRNG WDR26 NFE2L2 PTPRS PDLIM4 MYO1C CDKN2B ARMCX1 PHLDB2 PDZRN3 STON2 ZNF699 CRNKL1 CKMT2 RAB11FIP1 ZNF579 TOP1 RASGEF1B BZW1 PELI2 BCL2L11 NLRP1 TFCP2L1 AHNAK FILIP1 PYCR1 APOL2 TCAP THBS2 KCNS3 PLPP3 KCTD9 PYGM PIK3R1 FTL PEX11B NES CCNL1 CDKN1B TNC GORAB ACTG1 MEST MBP TM4SF1 SDE2 RICTOR JADE1 KANSL1 CALCOCO2 MAT2A FSTL1 WDR43 WNK1 RHOBTB3 ACACA CORO1C EIF4H SWAP70 MMP2 KLF10 PTPN9 FAT1 AARS1 PAPOLG DCP1A TP53BP2 SESN3 MAP3K7CL DAPK3 MSC CHD4 HEXIM1 MAPKBP1 PEG10 SIX1 ATP1B1 ALPK3 UBC IRAK2 RRAS2 FAM50B ITPRID2 CREB5 TRIM63 GNAI1 RARA TNS1 RIPOR2 CCND2 TNK2 ASAP2 MAP1A MYBPC1 COLGALT1 SNPH MYH9 GADD45A BAG5 MYF6 CDKN2C RUNX1 SIX2 DPYSL2 LONRF1 KCNE4 SNX19 SLF2 RASD1 DENND2B FGFR4 HOXC13 ZFAND5 BBC3 YTHDF1 LMO7 ZNF703 ACVR1B SLC66A2 DYNC1H1 TKT BACH1 PAX8 BAG3 SYNPO ADARB1 DUSP10 KIF2A UNC5B SPEG ZNF746 ACTA1 MARCKS SLX9 FAM217B SERPINE1 DMD DMPK PPP1CB CNN2 DDIT4 PPP1R3D GPRC5B TPRA1 INHBA IER3 PKIA AJUBA MOB3A ACTA2 MAP4K4 PHLDB1 SDC1 SPRY4 MYLIP BCAR3 ANKRD1 PALLD SMC6 LEPROT COL1A2 VCAN LIMS1 MTHFD2 FLNA XBP1 KIF23 NIP7 ADRA2A COL11A1 FOXN2 PLK2 KLHL24 PLEKHA2 TGFB2 BET1 NR1D1 ENG SYNPO2 ZBTB7B ANK1 PRICKLE2 MEGF10 PIKFYVE DEDD2 KLF5 INPPL1 PCDHGC3 GADD45B MPLKIP TMEM50A FBXO45 DCUN1D3 HIP1R SPRY2 MRC2 ARRDC3 RETREG3 PXDC1 TRAF3IP2 ZHX3 AGTR1 BAMBI CXCL12 PKD1 CDKN2A KSR1 FOXF2 PLXNA1 SIAH2 KIAA0513 SNTB1 CAVIN1 SORBS1 IL6ST YBX1 ERBB2 ABL1 LMO3 EZR POLR2A NRIP1 CCDC88A NCOA3 ATXN1 PER1 SACM1L TNPO1 AEN TBX3 DNAJB4 IGFBP5 SH3BP4 SERPINH1 ARL4D SH2B3 IRF1 RIN2 REPIN1 REV3L CCL20 UGCG FOXS1 ACTB TMEM100 NFIL3 PTGFRN ELOVL6 DOCK9 CRYAB SOCS2 MSL1 TSC22D1 KIAA1217 DIPK2A AXIN2 ITGB2 PSG1 ALOX15B EFEMP2 BMF RELL1 ACBD3 TMEM43 JDP2 KLF7 EGLN1 TGFBR3 ACHE IVNS1ABP RNF182 ARC RGS2 RORA OTOF ACSL3 DAB2 TBC1D10A MAF AREG LMBR1L ENC1 FSCN1
Column: 13073_2022_1036_MOESM10_ESM.xlsx-Muscle_DEXA-Gene

Genes (1429): PDP1 BICRA TLE3 SH3BP4 TMEM88 USP22 WDR6 TRIM62 RFX1 ARHGAP35 RAB11FIP1 CLK2 ENO2 SPEN FLVCR2 ID1 SRSF4 PHACTR4 JPH2 WWC2 FGF2 ZFP36L2 SYNPO2 GRAMD1A RARA IRF2BPL TSPYL1 RETREG3 NCOA1 IRF2BP2 LMBR1L STXBP1 KLHL9 PIM3 SNAI2 PKD2 IRF2 ZNF436 SLC12A7 FBXO5 TBC1D2B TUBA1A OXSR1 LAMTOR5 STK10 DCAF16 UXS1 SQLE FOXN3 CDR2 VDR CTNND1 PPP1R15A TMEM50B TGFB1I1 DDX5 FOSB MAP1LC3B SOCS1 PRRC2C TMEM41B COA3 ARL6IP5 ZHX2 EMP2 LIMA1 RASD1 DCN SPCS3 KMT2E VGLL4 TOP1 ZKSCAN1 TSC22D4 KIRREL1 DPYSL3 ATP5MC3 GLUL FOXC2 TIMP2 APOC1 TRIM38 TBC1D10B BANF1 PARK7 RLF ITM2B STX2 TMEM120B CAND1 RCOR1 NQO1 LIF EXT1 SLFN5 CYB5B ZFP36 KLF10 MESD TP53INP1 G3BP1 BTN2A1 SHF UBE2O CREBBP PIK3R1 CAMSAP2 SOX4 ACLY CD99 ITPRIP ARRDC3 SLC3A2 SIK2 PHLDB3 GAB2 GADD45A FOXP1 SERPINE1 CRTC2 RBM14 MDH1 SAP130 LTBR POGK SEC24A SBNO1 NDUFB4 EPM2AIP1 SDE2 ZBTB18 TMCO1 PPP1R15B CIC DUSP8 SCP2 MXI1 ZMIZ1 LRCH3 PDIA6 TRRAP UCP2 CBL CCDC9 DEDD2 KANK1 ETV5 INSIG1 TM4SF1 SLC25A32 COX7A2 DPYSL2 ZNF544 SUZ12 KDM4B ID3 MEX3C GFPT2 SIM1 GFRA1 ZFR HNRNPAB PLPP3 CYTH2 ATOSB FEM1B IGF2R EGR4 ATP1A1 AFF1 YWHAB FBXL3 ITPRID2 MYO1E GEM RBM43 CHKA HOXA9 CCDC59 IRS2 SLC2A3 PER2 ZNF202 RNF6 PHLDB2 CAMSAP1 PXK PHF20 APC RDH11 MAFA TRIB1 NR2F2 NDFIP1 KLF9 NACC2 HNRNPR KDM7A NT5DC3 MAPKBP1 DNAJA1 FBRS ZNF275 CASZ1 ZNF768 THRAP3 KCMF1 AFAP1 PCGF2 CDON USP6NL HMGB1 SMAD7 ACIN1 DCP1A MXD4 HNRNPH1 ABL1 ADAMTS4 NHERF1 RBM24 PPP1R9B DUSP3 ARK2N HOXA11 BDKRB2 OAZ2 SNRNP35 SLC7A11 FRMD6 SERPINB1 NKX3-2 ALDH1B1 EAF1 SRSF3 RNF141 FUNDC2 JMY ARL8A EIF4G2 FOSL2 PFKFB3 MKNK2 TMEM59 CXCL2 GOLGA2 CYCS TBK1 SPACA6 DDIT4 SCD ITGA11 RNF24 ZBTB5 CDK5R1 EIF4EBP2 TRIP10 NCK2 SEC11A DUSP4 MICALL2 KHNYN SPATA13 EFCAB14 PCDH9 JUNB ARNT2 YY1 RBBP6 JMJD6 C1orf198 MALSU1 NCOA2 CHMP1B CRTC3 DHCR24 ARID1A MAFF DNAJB9 BCL10 BBS12 GGNBP2 MOB3A KMT5A FRS2 ZNF598 PPARA AGAP3 TMEM201 ADAMTS1 DDX10 ASAP1 BCAR1 SPCS1 HK2 RHEB NOTCH3 ZCCHC8 HERC1 RPS27L SOCS7 PDHB TMEM50A STARD13 RBM39 NDUFB6 PPP1R3C SMURF1 HNRNPDL ARHGEF7 ESD GATAD2A BCL7B MEF2A SOS2 GIT1 RNF7 NSD2 TUBB6 NFIC ANKRD27 VEGFA CDC25B ZNF408 CNOT6 BEND7 CTNNB1 POR HSPA1B ERRFI1 MFAP3L TMEM51 FAM174A MDM4 PRICKLE3 HAS1 BFAR LAPTM4A MARCKS GABARAPL2 COX6B1 SAMD4B IGF2BP1 SMIM30 KMT2D STC2 ZNF503 PDZD11 ZFPM2 RGS16 FOXK2 POM121 SKI SDC4 ERG28 TFE3 HEY1 HES1 TRIO BEX3 CDC42EP4 VGLL3 FDFT1 FEM1C E2F6 DHCR7 SRP14 PTP4A1 SIN3B RGS14 CCND2 ULK1 QTRT2 CWC22 TMEM79 IVD EPC1 RABAC1 PCDHB16 SPRY4 LIN54 NFE2L2 ATP1B4 CGGBP1 SH2B3 NUFIP2 KLF6 ZNF496 FZD7 STK40 HMGA2 FZD8 MACF1 SKP2 GNB4 ARHGAP5 ZFAND2A GTF3C6 PTGER4 ZNF48 NAMPT RELL1 KMT2A KLHL36 TBC1D8 UST EVC2 DNAJB5 ATP5MC1 PPP1R13B TRAPPC10 PDGFC CEP170B GLIS2 PDGFRA TFAP2A TRIB3 CAVIN2 CYB5R1 SUMF2 GPC3 POMP DENND4A UTP3 IRS1 G3BP2 VAMP1 LONRF1 ZBTB43 FOS CSTF1 EPHA2 SIN3A TSHZ3 NHSL3 ARHGAP29 TPRN MED13 DCAF10 NUP58 SEPHS2 TTC7A GALNT7 PTBP1 WNK1 CTDSP2 HIPK2 SLC25A25 CDKAL1 BRD2 RPN2 TAOK1 ANKRD10 KIAA0232 NUPR1 ARMCX1 CSTF2T KDM5C CARS1 YTHDF1 CLN5 CTDSP1 GRAMD2B ELL2 THBS1 ANKRD13D JAG1 MAML2 SGF29 MID1IP1 SRF EGFR ITGB8 EIF3A ZNF668 TRIM32 AKR1C1 ETAA1 AEN PCTP ATN1 SPAG9 TTC1 TSPYL4 TRMT1L DDIT3 KCNG1 TP53BP2 KLF16 ZNF550 RPGRIP1L DHX34 TRAF4 VASN SRSF7 SH3BGRL PER1 MKRN3 SPARC BET1 ZNF384 MTURN UBTD1 TSC22D3 SURF1 NR4A1 AKR1B1 PSMB1 FBXO32 KBTBD6 SRRT HTATSF1 NDRG2 ATXN2 CASS4 SIAH2 SLFN12 ADIPOR2 GLRX5 NAXE MTHFD2 ATF3 MBD6 ZBTB39 GLIS3 DTX2 SHROOM3 ZC3H14 TRMT10C JAG2 MYC NCOR2 BAIAP2 TRIM27 LMCD1 APOBEC3C RNF149 PLXDC2 FAM110B PGRMC1 RNF145 DAPK3 HMGN2 ST3GAL1 NIPBL TNIP1 CRK ERN1 CBFA2T2 SMURF2 JUND TMEM200A ZNHIT1 UBE2H GTPBP2 FADS1 INO80 EIF2AK3 LPAR4 MTR AKAP8L TBX18 TFAP4 FOXC1 COX5B FAM217B FBXO30 GFOD1 ACP2 MSC RYBP BAMBI ATP6V1C1 TMEM39B AMD1 PCGF1 BLOC1S3 MECP2 MEF2D POLR3C ANKLE2 PLEKHO1 PDCD6 GPSM1 LSM5 NFKBIZ TXNIP AUTS2 IMP3 ZNF217 PPP4R1 RNF41 ABHD17B NFKBIL1 MAGEH1 HMGCR ANKRD11 ENDOD1 SYNJ2 IQCB1 CLCN7 DAZAP2 DYNLL2 KCNQ4 MSX2 KMT2C ATF4 SPINDOC FILIP1L NDUFS1 OSBPL10 UBE2G1 EZR PPP1R10 CEBPG ALDH1A1 CFH MYL12B SRC PEDS1 RNF103 NDUFS5 RCOR3 UBAP1 PLEKHM1 FHL3 KLF12 SRRM2 PRNP BANP OLFML3 UBE4B WLS TSLIG3A INKA2 GLUD1 DCUN1D3 KLHL21 DAD1 FAF2 DLC1 AKIRIN1 CHORDC1 IFI16 ANXA2 ZNF608 ZBTB35 CLDN15 ZBTB7B TMUB2 GNG11 LRP5 SEC16A HEXIM1 KLHL15 RAD23B MYBPC1 ARSJ PIM1 SKIL SOWAHC FAT4 BMP4 SLC44A1 CNP CCDC8 FSTL1 DOLK DYRK1A RIPOR1 LIMS2 EPS15L1 MVK GAS1 HSPA5 AXIN1 GMFB PIP5K1C TGFB3 ZNF703 ARHGAP23 USP30 MAU2 NSD3 CSRP2 IRF1 ULBP1 GTF2IRD1 KBTBD7 PANK2 POLR2L PAQR4 AGPS KAT7 ANKRD1 DDAH2 HMOX1 FBXO31 PRDX4 MIDEAS MTFR2 TNKS2 DDX17 DNAJB4 B4GALT1 BRD4 NFATC3 YTHDC1 AOPEP RAP2B PGF GTPBP1 VPS37B CALM1 LRRC8B SCO1 MED13L INHBE LDHA CDIPT ZFYVE27 MOB2 CCDC174 FOXK1 MARK4 POLR3E APPBP2 WDR26 EGLN3 NCOR1 ST3GAL2 ASPNAT CALM2 ING1 FNBP4 TRIM36 PTPN9 ADARB1 ZFHX4 STARD7 GSTP1 AHNAK DPF2 CALCRL HAND2 RAB11FIP5 CEP68 SLC9A1 UBN1 TNFRSF19 ABL2 AMIGO2 ZNHIT3 MVD COL3A1 CDC42EP1 ZNF579 PATL1 SSR3 ANAPC13 JRK CSF1 RGS2 PDS5A MOB3C OTUD1 FBXW7 MYF5 DUSP14 PGK1 IFRD1 ANGPTL2 SLC38A2 ETS1 ARID2 MAPKAPK2 APOL2 SENP6 DUSP5 ZBTB7C JOSD1 STMN1 CTIF RNF126 ADNP EXOG SCAF4 TACC1 HSP90AA1 SYDE1 TEX10 PPARGC1B NOL8 IER2 CIRBP GTF2H1 IVNS1ABP HAS2 NFKB2 FERMT2 SNAPIN SFT2D2 AKT1S1 SYNCRIP SMG5 CAV1 MYF6 BACH1 REEP4 SPTBN5 NRG1 NRIP1 MTCL2 CCN1 TIMP1 ETS2 NEDD4L MAP1B GUK1 PPM1L SLC2A1 ZNF865 UBR5 ZNF697 TWIST1 REV1 CTSA GPSM2 IL17RA SERINC1 PHF21A RHOBTB1 ZBTB2 SLC61A1 NABP1 ZBTB11 VGLL2 ILRUN UPP1 PHF1 GARRE1 DYNLL1 HBEGF CEBPB CBFB SQSTM1 ZNF556 GDF15 HAPLN3 RRAGC PNMA1 SPCS2 STRN4 RNF216 FKBP1A ARMCX2 BHLHE41 ASGR1 RAPGEF2 IFFO2 ANKRD12 HR CRY1 SIK1 TARS1 MED15 MRPL50 CD63 CREBL2 FGFRL1 PKD1 SCYL1 GCC1 CYBRD1 LDHB MYPOP KLF11 IFIT5 EVC CCNG2 RSF1 SERPINH1 ZNF516 ATXN2L ING5 SMG6 RAI1 MBP TAF4 RBM25 PELI2 LIMS1 PCNX1 TES ZEB2 SESN2 CST3 LRP1 PLAU FOXO6 EPDR1 GTF3C1 CDKN1A EGR2 HOXA10 ETF1 CCDC102A TIMM10B TMSB4X RBM12B CAMKK1 CRCP NAV1 AP5B1 DAB2IP PDZD8 ATXN7L3 DUSP1 PRDX1 GPBP1 ADI1 DNAJB12 RNF114 AKIRIN2 ALB BRAF ADGRE2 RUSC1 GNA13 PEG10 AGO2 KDM2B SIX4 NOCT PDIA4 PPM1K MED18 EMC7 PPIA FOSL1 CPEB4 MAST2 AVPI1 PEX26 NOTCH1 ITPA VASP IGF2BP2 ATP1B1 KPRP FAM53C WASF2 NCOA3 CAV3 SMG7 KITLG PRDX6 SESN1 PDLIM1 SMCR8 MIMS2 KCTD12 TRIB2 TGFBR2 KLHDC2 GPATCH8 MRTFA INTS6 FAM222A GPRC5A IGF2 ARC NFKBIE PLEKHH3 UBR4 ZBTB7A TSPYL2 DMWD PIP5K1A SRI VAT1 ARHGEF2 INSYN2A MICALL1 TNRC18 BCL9L BCORL1 SMOX FZD4 NRXN2 RANBP10 RAB11A TOB1 SMAD3 ASPH ARF6 PLEC BCAR3 HOXC9 ZMIZ2 MXRA7 TIMM44 DCAF5 PIGT ATP5F1A SPATA2L DCLRE1C BTG1 PDLIM4 PDCD4 ZCCHC14 AMPD1 FOXJ3 LASP1 XBP1 RAB21 EP300 FLYWCH1 DUSP2 ARL5B BCL6 MGST2 SERTAD1 DUSP10 LARP4B AXIN2 UBE2E3 B3GALT2 ENC1 RFLNB EFNB2 SIK3 TET3 CTBP2 NUP98 PLAT FLNC IER3 WAPL USP36 HSPG2 PAFAH1B2 POM121C KSR1 PPFIA1 HMGCS1 S100A6 KAT6B ZYX DHRS2 AHCY MYADM HIGD1A CAPN15 ZNF800 SLC19A2 SLC39A14 AKR1C3 JDP2 ACSL1 NPC1 SERPINF1 CBARP PDE5A ACAT2 DNAJC19 NCOA6 RELT BAZ1A ZNF282 B4GALT3 DAB2 DTX4 HOXA5 AKAP17A ARL13B TFEB PLEKHF1 KDM2A SEC22B GAS2L1 PUM1 GCNT1 HIVEP1 ZFHX3 DLX2 STRN3 TCF4 MYH2 TMEM268 NFIL3 TMEM97 BRPF3 TUBB4B MEF2C THUMPD1 ELF4 CSNK2A2 BRD1 CDYL EWSR1 NUMBL CPT1A ARHGAP21 KDM3A ID2 BORCS6 PYGO2 EIF1 MRNIP PHC2 GNAS SMG1 ARL4D MCOLN1 CEMIP2 ARRDC4 FNIP2 TOP3A LPAR6 PEX13 GPT2 PEX2 SPART DDIT4L CCNL1 SIX1 WAC TCEAL8 XRCC5 AMOTL2 ITGA4 CSNK1A1 ARID4B SUPT20H IL4R LPIN1 DIPK2A APBB2 RBM12 SH3PXD2B FGL2 GSDMB MRFAP1L1 AZIN1 TUBB HPS6 SACK1G CDR2L RND3 GM2A ATE1 EFNB1 PPARD TNFRSF10B ITGA5 PCF11 CD59 BLCAP RNF214 PEBP1 PCYOX1 NRAS DNMT3A FHL2 CREB3L1 HERPUD1 SPHK1 DLGAP4 RB1CC1 NCALD CKS2 TARS2 PRPF38B FASTKD2 CRNKL1 SETD2 CAV2 MARCHF3 MAPK6 UBL5 PROSER2 BAG3 NF2 HNRNPLL MXD1 SETD1A SIRT1 CFL2 SPATS2 PPP3CC CHSY1 MAFG HSPA1A HMGB2 VAMP3 ESRRA IP6K3 ALDH3A2 PCGF3 PMEPA1 GCLM HS6ST1 SIX2 RELB CNNM4 DLG4 KDM6B NEDD9 OSGIN1 BAZ1B DDI2 FAM193A USP32 SUMO3 PLK3 LRRC42 BNIP3L CYTH1 MRFAP1 YWHAG MBD1 DKK1 CCNDBP1 ZNF354A NECTIN2 FAM53B COX11 HSPB3 PRMT2IP HOMER1 RIN2 AHSG FECH C2orf68 C6orf120 MAP3K10 FNIP1 ASNS GNAZ IDH1 DUSP11 FZD1 NR4A3 RORA SGPL1 ZXDC CHD2 LRRC8A SOCS3 RRP1 KCNN3 DNAJC5 ELF1 MAP3K14 GSPT2 CLCF1 SNX22 TAB2 ARFGAP2 CREB1 OSER1 SLC20A2 CBX4 ERBIN MFHAS1 SMARCA1 REEP3 TSC22D2 PPP1R14B GPD1L RFFL JADE3 SERBP1 DGKD TEAD1 LAMA5 FXR2 UCK2 GSE1 HLX CCDC9B MRPL41 PLEKHO2 HLA-A HSPH1 TMEM64 CERT1 ZBTB38 SOX9 SEPTIN11 CSNK1D ARLN CNOT11 AP5Z1 SLAIN2 FBLIM1 OSBPL3 KLF4 TMBIM6 RHBDL1 SPRED2 GLCCI1 STIP1 TRA2B SGK1 BAHD1 EIF5 EGR1 IFNAR1 KLHL25 ZC3H12A BHLHE40 PSME1 ZNF609 SH3GL1 LATS2 ARID1B VPS25 GNAI2 TXLNA LEPROT CLPX PHOSPHO1 TEAD3 SERTAD2 GABARAPL1 CYP1B1 AKR1C2 CAVIN3 TMT1A DNAJB1 SLC7A5 NPLOC4 DOT1L TEX2 PPARGC1A SAP30 RNF19B SLC30A1 SIPA1L3 FHIP2A RRAGA STING1 XIRP1 RETSAT ERBB3 FAM91A1 AFF4 NXF1 RSRC2 IMPACT FADS2 SLC7A1 PLAG1 STT3A NSDHL PPP1R18 DACT1 ZFP36L1 SCARF2 PROSER1 CNN2 KIF2A COX7B EEIG1 ZNF335 TUFT1 ARID5A CDKN1B ZNF581 HNRNPA2B1 FOXP4 SPRYD3 PBXIP1 JUN USP49 GPBP1L1 CCND3 POGZ RBM33 ABLIM1 GAS2L3 SHB RANBP6 CEP95 STT3B LMTK2 NKX3-1 DOCK9 PITX2 C5orf15 SPSB1 DBI BCOR LRIF1 CTHRC1 SASH1 IGF1R UBE3A PMAIP1 ATP6V0A2 ATP5MJ STK35 TUT7 E2F3 PDE4D SC5D KLHL23 USP7 ADD3 MAP3K2 MSMO1 HSP90AB1 PPP1R3B TNFRSF1A SNX21 PPP2R2D PRKCD TMSB10 ITPKC MARK3 KLHL26 YARS1 RHOT1 ARL4A NFAT5 ZBTB21 SLC66A1
Column: 13073_2022_1036_MOESM10_ESM.xlsx-Muscle_GLUC-Gene

Genes (1457): XIRP1 H3-3B DCP1A SAT1 ZC3H4 SLC7A5 MTMR12 RPLP0 KCNIP3 TIGD5 PLPP3 PRKAR1A HTRA1 PDE4D CASP2 SLC25A6 RNF38 ADGRG1 SQLE PGM2L1 AEN H1-2 SNX9 RPS6 SH2B3 DBN1 CDKN1B OGFRL1 BHLHE41 TNNT2 UQCRC2 FASTKD2 H1-0 PHLDA2 EIF2B4 UBE2S LIMA1 HNRNPC LGALS1 LPAR4 LDHB PTBP1 NCALD APPBP2 TPI1 LRPAP1 AHNAK CDH23 BCL3 DBR1 MAP3K7CL SIK2 WDR26 PNRC1 PDGFC SESN1 KLF4 CAMKK1 DAAM1 ACTN1 PPRC1 FIS1 ATF3 RASSF3 EEF1A2 PLEKHM1 MED26 PCDH7 PTPN21 ILDR2 COPS7B RAB27B JMY BCL2L2 TRIM38 ARNT2 TUFT1 PGF POLR1B SIM1 MDH2 PDP1 ARHGEF17 KLHL40 CXCR4 CRLF3 THBD PML STC2 SNN CARHSP1 MALSU1 ZC3H7A ALDH1B1 NUAK2 HNRNPH1 MICAL1 SH3BP4 SRRT RPS9 ZSWIM4 NOTCH1 TBX2 PDGFRB CAV1 ZNF699 ARSJ AKAP12 COQ10B RABGAP1L SERINC1 TMEM131L ATP6V1E1 FOXN2 PRICKLE2 TBC1D2 HBP1 BYSL BTG1 BCOR PLEKHO1 HDAC9 POLR2A NDUFS2 CCDC88A SGK1 ENTPD7 SP2 DUSP14 CTSH REEP4 VGLL2 EOGT SERTAD4 RMND5A SERPINB8 HOXA1 MED30 SEC16A INHBA GUCD1 EPAS1 RGMB BPTF TTYH3 NFKBIZ CHD8 DAPK1 RRS1 ANXA2 HIGD1A INKA2 RPS3 PPP1R10 DYRK1A P4HB USP36 UHRF1 ID2 GFPT2 KMT5B FHL3 IRF2 KCTD11 ITPRID2 PLD1 RAB7A ZCCHC8 TM4SF1 TRMT2A TGFB1I1 SNX18 AMIGO2 ANKRD34A MFHAS1 IER3 FLII MAT2A LMNB2 EIF1 TFRC NAT10 NCSTN ORC2 ADIPOR1 ARPC5 DAPK3 CCDC97 METRNL CDC42EP1 NUAK1 LRRC8B SPRED2 KAT2B TXLNA CORO1C MYADM DDAH1 CREM RPS2 POLR2M FOXO1 STK24 FLRT3 ARHGAP17 GLIPR1 CHD9 HEY1 UCK2 PALM2AKAP2 WIPF1 RNF122 MYOG MBP LMCD1 ID3 ACTA2 RPLP1 RGS2 STXBP1 G2E3 SBNO2 OAZ1 ZNF628 MED9 AMER1 STARD13 FGF2 PSMB7 NDUFS1 SIRT2 PDLIM3 CDC42 TSC22D2 SS18L1 TRIM62 CILK1 FKBP5 NCOA2 UBE2B PAQR7 SYDE1 DDX39B CCNL1 DBI IKBKE MAPKBP1 ARL4D ACSS1 PDCD11 RFTN1 FBXO46 EIF3L SMIM14 BHLHE40 MRFAP1 LRRC42 ATP2B1 SCPEP1 IRF2BPL SLC19A2 LSM11 KANK1 UBA52 HOXC13 TRIB2 FAM222A ABL2 PDE10A MCC TMEM59 NFE2L1 ENAH CCDC8 CRK TFPI PNPLA2 TADA1 ZBTB43 BAG3 MYOT ANAPC11 PPTC7 FBXO34 EFHD2 PALLD PROX1 EHD4 TOB1 FAM53B CSTF1 TCF7L1 LONRF1 PEG10 FZD1 KRT31 PRPF6 GLIS2 FUBP1 SLFN12 RPS18 KIRREL1 FRAT1 RBM4B PGK1 DESI2 MDH1 ZFP90 LRRC1 CBL FCHSD2 ZSWIM6 POPDC1 WBP2 ANGEL1 FBXO8 KLF10 PICALM HAS1 LFNG DAAM2 SLC25A28 PPP1R18 MGST3 GTF2A1 STX11 TXNL4A TMEM87A ANKRD50 PRPF38B MAP1LC3B TIMP3 GSTO1 CEBPB RPS6KA3 CBX2 TNFRSF1A RNF11 TGFBRAP1 MCL1 HSF1 FABP3 MEX3D YAP1 E2F7 BARD1 RPL13 ATP5F1C MYF5 SFPQ ELF4 PXDN EMP1 MLLT6 ETFA TMEM140 ISG20 CCIN DDX24 CS AKR1B1 FBXO30 RPS11 HSPA8 ZNF331 CTNND1 TRIM59 CDYL GNAZ CCNA2 CLK1 CCN1 ENDOD1 APC PRR16 CAP2 ACTG2 KLF5 NDUFAB1 SLC38A3 CNOT12 YWHAH CNKSR3 MIOS IRX5 DCAF16 HIPK2 ARL4C RAB32 ATP6V1G1 AHCTF1 TNFRSF10B PDP2 ANKRD52 TBX18 HAGH PHYH SMARCD2 MAF1 SFRP1 GADD45A ZBTB7A ERCC2 OAZ2 SRF AKAP8L SLC2A12 ACOT7 OTUD1 DNAJB14 SYNE1 PAQR5 MSN SLC3A2 GABPB1 TENT5B KNSTRN COX14 RUNX1T1 CIRBP PRDM1 ZNFX1 LIFR LIMS1 KCNJ2 EMC7 RCOR1 ZFP64 CNN2 EIF2AK3 TASOR2 H2AC6 CD99 MYL1 GTPBP1 ZNF414 SERPINE1 RAB21 NOCT RNF44 MAFA MXD4 ETS1 PHLDB1 CRKL TGFB2 RPL37A CDC14A INAVA CSRP1 BAHD1 FAT1 TICAM1 PVR BBS10 KLHL21 TGIF1 PDE4B MECOM MSC REV3L FEM1C SPART ANKRD10 THOC6 ARID5B RPL18A LURAP1L TM2D3 BDKRB2 FARP2 CAND1 IER2 CAVIN1 RPL31 VTA1 SLC25A32 HOXA9 DGKD CEP68 RFLNA JUN TNNC2 PMAIP1 AXIN2 LTO1 JRK CDK17 NDUFA10 SAFB2 TP53BP2 DUSP7 NFKB1 PDLIM7 AKR1C3 RFX7 RIMOC1 NIP7 CAV2 ARID5A ADO SH3GL1 ZNF638 SLC8A3 TUFM AK3 RHOBTB1 GABARAPL1 SRSF3 RASA1 PPIC ANKS1A SIK1 DSTYK ARL10 FOXO3 RAB9A FSTL3 DUSP4 DLC1 NCOR2 H2BC21 NAP1L4 TANGO2 LRRC8A FHOD1 ICOSLG HSP90AB1 CYBRD1 FRMD6 PMPCB MKNK2 COX6B1 CNOT6L RBM24 IRF2BP2 HSD3B7 ZNF217 RPL7A DSE UTP6 CD59 CDK5R1 TENT4A FOXN3 RPS24 PMP22 ARHGEF18 TRIM47 PTPN12 BCL6 URGCP PLAT CREB3L1 DLL1 IGFBP3 CDR2 AMOTL2 GTPBP4 PSAP DEPP1 BOC AKR1C2 STXBP3 SIAH2 HSPA5 ZNF140 NHLH2 SPSB1 IP6K3 ARRDC2 SSR4 PRDM2 MRPL41 HSPA13 DOT1L ZNF507 KCTD5 ZNF335 MXD1 PBXIP1 SLC1A3 HNMT TLCD3A GOT1 BCL10 USP2 TMSB4X TCOF1 ANXA1 ZNF703 NCOA3 RNF217 CCDC51 UBE2J1 HINT1 CHCHD2 GPX4 HCFC1 BCL7A PDGFB PSAT1 LRPPRC RMI1 PPP1R3D USP53 RBM38 RERG FBXW7 BCAR1 TRIM32 BRD2 XIRP2 PRMT6 PABPC4 GEM SERTAD3 BID FOXK2 GSTZ1 GUK1 TRIM23 RFX2 SERTAD2 PPARGC1B UTP23 NEDD4 KIF24 ZNF503 DCLRE1B JUP FERMT2 RARG KIF2A SUN2 ETS2 ARHGAP12 SALL2 PER1 DKK1 GMEB1 CDC42EP4 TARS1 WIPF2 YWHAG ALDH3A2 TSPYL4 CTSL PITX2 DUSP8 LRRC59 CUX1 DNTTIP2 ZFC3H1 KCNF1 RBM28 CHRDL2 TLN1 VCL GADD45B KAZN OLFML2A RRAS2 MAPK6 NUP153 PRKCD WWTR1 RPL32 ERFE RPL10 WDFY2 GEN1 ZNF622 GLCCI1 NCOA7 SKP2 RPLP2 SESN3 SYNE3 SGMS2 TGFB1 STAT3 RNF144B TCF7 TAF5L FABP5 CES2 GNG11 CDC25B FHL2 FAM20C SMARCB1 NECTIN3 RPL23 KAT7 DNAJB1 BMF PANX1 DDI2 INHBB SRSF5 PLK2 CYB5R1 GBP1 DDX5 PLEKHB2 KLHL24 EBF3 HPCAL1 BAG1 C1GALT1 CABLES1 ESM1 EIF3I URB1 ZNF142 COX4I1 MYCL TFE3 CCDC9 FBXL3 CREB3L2 KCTD10 TRIP6 TNNT1 SNAPC1 DIDO1 CASP9 TMEM100 ASXL1 WRNIP1 SPEG TJP1 DMAC1 LRATD1 ITGA4 CTDSPL TGFBR2 NDRG2 MTA2 TMEM233 KCNB1 PTPN14 CLK4 JUNB IRF1 CCDC9B RNF152 DNAJB4 WDTC1 TRIM8 EPHA2 RAB40B SDC4 HIVEP1 CD34 LITAF CTSA SLX4 EIF4A1 ICMT IKZF5 ATP1B1 GALNT15 ZFAND5 RPL29 PLD6 DUSP1 RGCC KCND2 RAB34 CHSY1 ANKRD1 RPS20 MTUS1 FURIN SRP14 TAB2 EIF5 TAGLN TMEM171 SYNJ2 RUNX2 FAM174A ATG14 POLH BACH1 ABL1 UQCRH TENT5A CMTM3 PPP1R3B DOK3 NDUFA6 DCUN1D3 STX6 LCA5 RPL15 SLC16A10 UPF1 CASP3 TLR1 H2BC5 PSRC1 NNT NHSL3 GRAMD2B C1orf21 IL6R THBS1 LUZP1 RASSF7 IGFN1 CASQ2 ARC CHMP1B CYCS RABGGTB TBC1D15 COQ8A RBM33 ADI1 KIF3C GAB2 KLF3 AMOTL1 PKD1 RGS4 ARHGAP24 MOB3C SLC12A7 G3BP2 FOSL2 GDI1 TLR4 ENO2 TAF13 MAP3K7 NFKBIA RBM12B EEF2 PFKM PSME1 UQCRC1 CNTROB KLF7 C11orf68 CALM2 IRS2 SREK1IP1 FBXL2 NAMPT DNAJB9 SPTSSA PLEKHA6 OSBPL6 MEF2D RPL7 RPL8 MARK4 COX5B NR4A2 SPRY1 GADD45G NEDD9 ACTG1 ITGA5 FLRT2 IGF1 STX4 IRAK2 ZNF787 CAVIN4 HERPUD2 HRC MEF2C CTNNB1 CRISPLD2 JADE1 PDLIM5 RASD1 RUSC2 BBS2 POP1 PDXDC1 TMED4 SMAD5 HSD11B2 ANKZF1 MAP1B HOXA5 PHLDA1 ZCCHC14 SGMS1 ABHD2 HMGCS1 CTTNBP2NL FBXO32 MYL2 HS6ST1 AFF4 MYBPC1 PLEKHF2 ENSA BIN1 COQ9 C1orf198 SYNPO2 NCOA5 STK17B ATP6V0B VAMP5 IGF2BP2 CAP1 ARL13B GALNT2 SELPLG PZP EIF4A2 MEX3C KCNQ4 FBXL4 ZNF829 SIX4 ZNF512B BBC3 CPM PXDC1 MICU1 SLC2A3 GPER1 ATP5MC1 SDHA CUTA EPC2 HDAC6 WDR1 BTG2 ATP5F1B KDM4A GNA13 SYT4 RTN4RL1 EGR2 ING5 SMARCD1 SEH1L LGR4 RAD23B WNT5A KPRP FSCN1 STAMBPL1 LYAR ACVR2B RAP2B ACADVL GPNMB FOXS1 NFE2L3 INSIG1 CPEB4 RPL6 GJC1 MAPKAPK2 UFD1 GPRC5A EIF3K RAPGEF5 PCNX4 MMP14 TPM4 NDST1 ATP5MC3 KDM3A RPS19 E2F4 RARA VPS37C SETD1B NR2F2 KLHL41 TEAD3 RBPJ SKIL SP1 SPRED1 PRRC2C CIC CLMP SIX1 COX7A2 DDIT4 GAS1 DTX4 TNNT3 CCN2 EIF1AX CRMP1 BCL9L TRIM63 LATS2 BOD1L1 ITGA3 DCXR TXNIP EIF4EBP2 JOSD1 CNP SCAF11 HEATR1 NOL11 CAVIN2 MED22 ERRFI1 LMO7 SIX2 HMGB2 SMAD3 LZTS1 GPRIN3 RHPN2 GDF15 PRDM15 BMP4 CREBBP HERPUD1 FAM110B BCR GTF2H1 RPL28 SERPINF1 KLF9 ERN1 JCAD CYTH3 DNAJB5 CDKN1C ACVR1 IPO5 EHD1 SMURF2 TUBA1C DAB2 MCF2L CEMIP2 EGR1 BICRAL INTS12 CSTF2T ZYX APP BEND7 TIPE1 MSTN CCDC91 IDH3B EEF1A1 HSPA1A SOX13 HOXB2 RPSA SLC44A1 NR4A1 MTHFD2 PRDX3 COL12A1 PIM1 UBE2H AGAP3 TBC1D10B NEU1 FAXDC2 MTMR4 SHISA9 TRAPPC6A RBMXL1 HEXIM1 ADNP RPS4X PRKG1 ATP8B1 FZD2 BAMBI SCARB2 REX1BD LRIG1 VHL ITPKB OGT RCOR3 POGK HSDL2 GEMIN4 N4BP2L2 PPM1K GHITM TSNAX SYNPO2L IL1R1 B4GALT1 CD83 SDHB MCM3AP CYTH1 SKI STAG2 IDH3A ALPK2 FGL2 MXI1 MIDEAS AJUBA MIEF2 ERF TCEAL9 SNX33 ATG9A DAZAP1 ACTB ZRANB1 RELL1 ABCA1 KLF6 ZBTB18 PLEKHG2 RAD21 RAB11FIP5 AFAP1 RSRC2 PTGFRN PTP4A1 TOR1AIP1 NDUFA3 YLPM1 GLS RHOB RFLNB JUND TET1 CNN3 MYOD1 ECI1 ING1 RANBP9 HBEGF RPP14 TSHZ3 EVI2A NNAT ZNF579 BBX DNAJC3 NR4A3 ZBTB21 RBM12 ARHGAP1 CUTC CASZ1 CHRNA1 LAMB3 SYTL2 TIMP2 CTDSP2 SHROOM3 FAM13C ARF6 GLUL PPP1R11 PRICKLE1 CKAP2 LPAR1 JDP2 KLF2 CPD PTEN MXD3 ALKBH7 AVL9 HMGCR EPS8 EDNRB KRIT1 STK10 CHST11 KCNE4 STING1 TBPL1 IGFBP4 DDX17 GNE DMBT1 HMGXB3 ZNF512 PPP2R2A PROSER2 RPL27 CCDC102A MOB3A EIF2B3 INTS9 KSR1 FOSL1 ATP8B2 SYNC SASH1 CSK CCND1 PPP1R3C ZFP36L1 DUSP6 LIMS2 ITPRIP MYO1C PDGFRA ANTXR2 MYH9 FERRY3 CASS4 CDV3 RRM2B KLHL9 LAMP2 SOCS5 PPP1R3A ARMC7 SNX3 GPAM IQSEC1 WTIP PHLDB2 HDAC7 RNF19B HNRNPA0 PRR5L SLC7A1 RASSF9 TLE4 SNAI1 DCAF4 FAM13B SNAI2 RAB11FIP1 WNT5B PPM1F VDAC1 CHMP4B PPP4R1 TSC22D3 SMAD7 KIAA1549 UBE2D1 PTGR3 ZNF608 RAPH1 ADAM17 CYRIA RPL12 SIPA1L1 NFRKB KCTD7 ELL2 RIPOR2 MAFF PYGL WDR5 DUSP10 ZHX3 NFIL3 SURF4 LANCL2 FADS3 ALDOA RALA CBX4 ANGPTL2 DACT1 LASP1 TMEM86A ATP5F1A ELK1 TWIST1 NOTCH2 CRAMP1 RAB11FIP2 NR1D1 TACC2 YBX1 OLFML3 CLCN3 DCLK2 NFIX YTHDF2 CXCL12 RNF41 DVL1 SCD COL8A2 SERPINH1 GNAS SACK1G HNRNPL HMGB1 EXOSC9 APAF1 RIN1 KIF23 ADPRS PDCD4 NAPA CDIPT SURF1 TRUB1 NAB2 TRIB1 NABP1 GLRX SCAMP1 WEE1 ZNF688 PIAS3 IFRD1 LAPTM4A BCAR3 TRAF3IP2 MICALL1 THUMPD1 YBX3 CEBPD CLDN5 ZNF48 H3-3A TSC22D1 IGF2R PSMD8 TRIM56 MGA TIMM10B WDR81 ARRDC3 SLC25A25 CSF1 ASS1 NPC1 LSM4 LMO4 GCNT1 ZEB2 KATNA1 SLC38A1 CDKN1A B3GNT2 ULK1 AVPI1 MEX3B PPP1R15A HMOX1 COX7C TMPO CITED2 LAMA5 SRPK3 FBXO33 DYRK2 SON COX6C ISCU BCL2L11 AHR MAP2K3 SPTLC2 NNMT FLNA ZFP36L2 OGDH ECHS1 DDB1 ATF4 PCMT1 FHL1 POR HEATR6 PLCB3 COA7 SGCG MPLKIP RALGDS PI4KB ACOX3 SPRY4 MUS81 IER5 VPS26C RPS21 TNC GNPNAT1 ARHGAP42 SLC25A11 SRSF7 DCLRE1A VGLL3 CNBP STON2 DAB2IP EHD2 NOL9 GATD1 PLAU RCHY1 UTP18 SCHIP1 ACVR2A MAK16 HSPB3 SRCAP RPL41 SLC2A5 EPM2AIP1 KRTAP1-5 KIAA1217 UBL5 ZNF646 SPHK1 TRIM21 CALCOCO1 DECR1 RYBP KLHL15 PDHA1 PLEKHF1 LBH VASP HIBADH PSMD4 TSPAN3 SINHCAF PPARGC1A CUEDC2 NEXN UQCC2 RPS8 THBS2 CDK4 MKNK1 GDNF RGS16 TMEM70 ZBTB38 ZFP36 SQSTM1 SLC2A1 STK17A JAG1 CHAMP1 KLF16 ISG20L2 SWAP70
Column: 13073_2022_1036_MOESM10_ESM.xlsx-Muscle_IBMX-Gene

Paper: PMC8925074 (part 8 of 11)
